Source: Rummagene, which extracts columns of genes from supplementary tables. Genes are given as human symbols even where the study used another organism, and not in the table's order.

Genes (13): CHCHD4, DNAH6, LIN7C, ADAP1, OPA1, LIPA, UNK, G3BP1, GNAQ, ADCY1, NAA50, CALN1, CACNA1C
Column: Table_1.XLS-S1_1_Aging_GTEx_UK70Less_Lists-Unnamed_228
Caption: or High vs. Normal were combined as the DEGs for that brain region (see **Supplementary Table 1**)  Click here for additional data file

Genes (13): YTHDF3, SEMA3C, PAMR1, SH3BP5, TAL1, CREBRF, CDK3, PPP1R2, JPH1, LANCL2, PRUNE2, STMN2, PLEKHA5
Column: Table_1.XLS-S1_1_Aging_GTEx_UK70Less_Lists-Unnamed_229
Caption: or High vs. Normal were combined as the DEGs for that brain region (see **Supplementary Table 1**)  Click here for additional data file

Genes (13): DLAT, FBXO45, ZNF160, CAMSAP1, CNOT12, CSF1R, METTL6, CACNA2D1, NELL2, VKORC1L1, MTMR10, AANAT, CLK4
Column: Table_1.XLS-S1_1_Aging_GTEx_UK70Less_Lists-Unnamed_230
Caption: or High vs. Normal were combined as the DEGs for that brain region (see **Supplementary Table 1**)  Click here for additional data file

Genes (13): CALN1, ZDHHC9, CEP19, SPATS2, RAPH1, IFT88, EAF1, MS4A8, CPSF4, ZNF879, CCDC40, GATC, HAS2
Column: Table_1.XLS-S1_1_Aging_GTEx_UK70Less_Lists-Unnamed_231
Caption: or High vs. Normal were combined as the DEGs for that brain region (see **Supplementary Table 1**)  Click here for additional data file

Genes (13): PFN2, ECH1, PLCB2, RUNX1, STX1A, SLC38A10, DPH3, VWCE, GPATCH8, PIGX, ZNF354C, DIP2B, PMPCB
Column: Table_1.XLS-S1_1_Aging_GTEx_UK70Less_Lists-Unnamed_232
Caption: or High vs. Normal were combined as the DEGs for that brain region (see **Supplementary Table 1**)  Click here for additional data file

Genes (13): UBE2D2, MDH2, SLBP, SP1, MRPL34, OXNAD1, MRC2, SYNPR, GPR37, FSCN2, NEK3, TMEM138, RUFY1
Column: Table_1.XLS-S1_1_Aging_GTEx_UK70Less_Lists-Unnamed_233
Caption: or High vs. Normal were combined as the DEGs for that brain region (see **Supplementary Table 1**)  Click here for additional data file

Genes (13): TMEM216, MSR1, PEG10, SLC25A10, TXNL4A, PLCL2, AGPS, FBLN2, UBE2H, PPP2R2C, CBY3, SYT1, FBN3
Column: Table_1.XLS-S1_1_Aging_GTEx_UK70Less_Lists-Unnamed_234
Caption: or High vs. Normal were combined as the DEGs for that brain region (see **Supplementary Table 1**)  Click here for additional data file

Genes (13): TBC1D19, DUS1L, LRRC10B, CANX, CPSF4, TP53I11, POLB, PAWR, ARHGAP20, SYNE2, TBC1D5, SUPT4H1, ELOVL5
Column: Table_1.XLS-S1_1_Aging_GTEx_UK70Less_Lists-Unnamed_235
Caption: or High vs. Normal were combined as the DEGs for that brain region (see **Supplementary Table 1**)  Click here for additional data file

Genes (13): ATRN, GGH, PXDC1, RPL15, LIAS, MYO1D, RELN, TAF6, TMCC3, NAA40, P2RY6, EMILIN2, SLC26A5
Column: Table_1.XLS-S1_1_Aging_GTEx_UK70Less_Lists-Unnamed_236
Caption: or High vs. Normal were combined as the DEGs for that brain region (see **Supplementary Table 1**)  Click here for additional data file

Genes (13): ANKS1B, RAB27B, GRM3, TOP2B, SYT17, SMAD7, ZNHIT2, ZNF704, PRP4K, SMIM14, AMFR, NYAP1, HNRNPM
Column: Table_1.XLS-S1_1_Aging_GTEx_UK70Less_Lists-Unnamed_237
Caption: or High vs. Normal were combined as the DEGs for that brain region (see **Supplementary Table 1**)  Click here for additional data file

Genes (13): RXRG, RBM14, CTHRC1, GSK3B, UBE2K, AZI2, ANO4, FSTL3, ZNF229, AP1S1, SSR1, CD74, TMEM181
Column: Table_1.XLS-S1_1_Aging_GTEx_UK70Less_Lists-Unnamed_238
Caption: or High vs. Normal were combined as the DEGs for that brain region (see **Supplementary Table 1**)  Click here for additional data file

Genes (13): SQLE, TMEM33, SCN3B, USP12, RCE1, GPD1L, COL26A1, SBNO2, GMPR, HIVEP3, DNMT3L, SWAP70, PDGFA
Column: Table_1.XLS-S1_1_Aging_GTEx_UK70Less_Lists-Unnamed_239
Caption: or High vs. Normal were combined as the DEGs for that brain region (see **Supplementary Table 1**)  Click here for additional data file

Genes (13): BCOR, SLC6A7, PCSK4, YAP1, DYNC1LI1, RIC8A, SLC30A9, CDKAL1, DCLK1, CAPN3, PCGF3, PRKAR2B, UHRF2
Column: Table_1.XLS-S1_1_Aging_GTEx_UK70Less_Lists-Unnamed_240
Caption: or High vs. Normal were combined as the DEGs for that brain region (see **Supplementary Table 1**)  Click here for additional data file

Genes (13): FOCAD, IGSF9B, GANC, GPR22, MITF, CLASP2, ZSCAN9, UGGT2, KCTD8, RGS12, ANKK1, SF3A2, PNOC
Column: Table_1.XLS-S1_1_Aging_GTEx_UK70Less_Lists-Unnamed_241
Caption: or High vs. Normal were combined as the DEGs for that brain region (see **Supplementary Table 1**)  Click here for additional data file

Genes (13): PIAS4, OCIAD1, GOLGA4, TESK2, NR2C2, SRCIN1, IVD, B4GALT5, DOCK9, SLC26A4, CENATAC, ZNF311, RECK
Column: Table_1.XLS-S1_1_Aging_GTEx_UK70Less_Lists-Unnamed_242
Caption: or High vs. Normal were combined as the DEGs for that brain region (see **Supplementary Table 1**)  Click here for additional data file

Genes (13): TMOD1, CLOCK, PRR22, ITGAV, ARRDC1, ANXA13, GGT5, ZNF277, NEDD4L, MSH5, NALCN, OXSR1, GLB1L2
Column: Table_1.XLS-S1_1_Aging_GTEx_UK70Less_Lists-Unnamed_243
Caption: or High vs. Normal were combined as the DEGs for that brain region (see **Supplementary Table 1**)  Click here for additional data file

Genes (13): FAR2, TRIM56, DCAF7, SLC44A1, SLC6A9, NMU, C4A, ITGB7, CTNNB1, MET, TEP1, NOP2, RANBP3
Column: Table_1.XLS-S1_1_Aging_GTEx_UK70Less_Lists-Unnamed_244
Caption: or High vs. Normal were combined as the DEGs for that brain region (see **Supplementary Table 1**)  Click here for additional data file

Genes (13): HIGD1A, SUPT16H, HTR3B, LRRC23, KCND2, ZNF358, PTCD3, TLR10, VCP, SYT5, C4B, SRP72, PTPN3
Column: Table_1.XLS-S1_1_Aging_GTEx_UK70Less_Lists-Unnamed_245
Caption: or High vs. Normal were combined as the DEGs for that brain region (see **Supplementary Table 1**)  Click here for additional data file

Genes (13): ATP11B, TRIM8, RIMKLB, HLA-DRA, MAP2K7, EPHA5, KIAA1143, ANKHD1, PTGR1, SATB2, ADCY4, ARF5, TMEM150C
Column: Table_1.XLS-S1_1_Aging_GTEx_UK70Less_Lists-Unnamed_246
Caption: or High vs. Normal were combined as the DEGs for that brain region (see **Supplementary Table 1**)  Click here for additional data file

Genes (13): SLC43A2, ZDHHC3, UGT8, UTP3, LINGO3, A2ML1, HLA-DRB5, ANKHD1-EIF4EBP3, SH3GLB2, SOS2, CCDC136, CC2D1A, GNG4
Column: Table_1.XLS-S1_1_Aging_GTEx_UK70Less_Lists-Unnamed_247
Caption: or High vs. Normal were combined as the DEGs for that brain region (see **Supplementary Table 1**)  Click here for additional data file

Genes (13): ARID1A, MTSS1, HLA-DQA1, SMKR1, YEATS2, GPR107, SYNPO, ARIH2, GRSF1, PODNL1, MAP4K5, GPR19, EIF4EBP3
Column: Table_1.XLS-S1_1_Aging_GTEx_UK70Less_Lists-Unnamed_248
Caption: or High vs. Normal were combined as the DEGs for that brain region (see **Supplementary Table 1**)  Click here for additional data file

Genes (13): STARD9, DAAM1, GNAI1, NICN1, DGKI, HLA-DPB1, DCAF15, ADRA2C, CASK, MGST1, SLITRK1, G3BP2, BMI1
Column: Table_1.XLS-S1_1_Aging_GTEx_UK70Less_Lists-Unnamed_249
Caption: or High vs. Normal were combined as the DEGs for that brain region (see **Supplementary Table 1**)  Click here for additional data file

Genes (13): RFX1, BTF3L4, DOCK3, SH2B3, KIF6, MAPK8, DIP2A, USO1, CUL1, SLCO1C1, TCHP, TMEM229B, TMEM156
Column: Table_1.XLS-S1_1_Aging_GTEx_UK70Less_Lists-Unnamed_250
Caption: or High vs. Normal were combined as the DEGs for that brain region (see **Supplementary Table 1**)  Click here for additional data file

Genes (13): ADAM10, FBXO32, SRGAP2, HECTD2, PALM3, ANKRD6, DPP8, TAF8, SMARCD3, ALAS1, GRM3, DRC2, ENOPH1
Column: Table_1.XLS-S1_1_Aging_GTEx_UK70Less_Lists-Unnamed_251
Caption: or High vs. Normal were combined as the DEGs for that brain region (see **Supplementary Table 1**)  Click here for additional data file

Genes (13): PDGFA, TJAP1, CPAMD8, COPS4, ANKRD13A, SLC35G1, ARHGEF9, LYRM2, GALNT11, SNX1, SMARCD1, VPS37B, WDR82
Column: Table_1.XLS-S1_1_Aging_GTEx_UK70Less_Lists-Unnamed_252
Caption: or High vs. Normal were combined as the DEGs for that brain region (see **Supplementary Table 1**)  Click here for additional data file

Genes (13): CERS5, IQGAP1, CNTN2, CYP39A1, EXD2, ACTR3B, YTHDC1, TBC1D12, COLGALT1, PHF7, NUDT9, FSTL5, ST8SIA3
Column: Table_1.XLS-S1_1_Aging_GTEx_UK70Less_Lists-Unnamed_253
Caption: or High vs. Normal were combined as the DEGs for that brain region (see **Supplementary Table 1**)  Click here for additional data file

Genes (13): ACTR8, OPALIN, FAM186A, DST, PTPRN2, CPLX3, PITPNM2, GDF15, GRIN2A, RAP1GDS1, UBFD1, ACER3, EIF4B
Column: Table_1.XLS-S1_1_Aging_GTEx_UK70Less_Lists-Unnamed_254
Caption: or High vs. Normal were combined as the DEGs for that brain region (see **Supplementary Table 1**)  Click here for additional data file

Genes (12): MEF2B, SEMA4G, HMGN2, PLEK, TMEM59L, TSPAN5, TMT1A, DLGAP2, ERC2, CDYL2, LMAN1L, OGFRL1
Column: Table_1.XLS-S1_1_Aging_GTEx_UK70Less_Lists-Unnamed_255
Caption: or High vs. Normal were combined as the DEGs for that brain region (see **Supplementary Table 1**)  Click here for additional data file

Genes (53): RYBP, LSM4, EIF2AK2, CDK5RAP3, FAM167B, VGF, ATRX, MCM3AP, CSRP2, SF1, ATOH7, SPN, MTMR10, MEIS3, KCNF1, ADAMTS2, SLC6A12, PRELP, PIAS2, SLC14A1, TESPA1, UGCG, CXCR4, ZBTB38, HBD, SNX2, LRRC4B, ANXA5, PLXDC2, ZNF385D, PAK1, LARP1, ITPKB, ZNF83, QKI, IDS, CYCS, PPDPF, NPNT, TTC3, EDF1, RPH3A, ZDHHC22, NFIB, PIK3C2A, ZBTB16, MAPT, WASF1, SNX29, TRO, SAE1, SLC7A2, ANGPT1
Column: Table_1.XLS-S1_2_AD_MS_AMPAD_Ref_Lists-Unnamed_3
Caption: or High vs. Normal were combined as the DEGs for that brain region (see **Supplementary Table 1**)  Click here for additional data file

Genes (55): UHMK1, CRYAB, PURA, GFAP, TRIM56, TMCC2, IL7R, SDSL, AKAP5, RAB2A, SLC44A1, PPEF1, TMBIM6, RAPH1, AKAP12, CHID1, ATG12, TRIM67, NSMCE1, IPCEF1, G3BP1, SLC7A2, OLR1, MID1IP1, LRRFIP2, TXNIP, CD44, PRKAA2, CALM3, SST, APC, HLA-DRB5, MPV17, SLC6A9, MLIP, HADH, DUSP6, FAM131A, ENDOV, CYBRD1, MAP1B, PCLO, DICER1, PLOD2, KCNB1, ANKRD9, PRELP, MARCKS, HMGN2, ELK1, NDUFA5, VPS13A, DAD1, TGFBR1, RYBP
Column: Table_1.XLS-S1_2_AD_MS_AMPAD_Ref_Lists-Unnamed_4
Caption: or High vs. Normal were combined as the DEGs for that brain region (see **Supplementary Table 1**)  Click here for additional data file

Genes (57): TMEM151B, SOX2, SF3B1, TCFL5, EVI2B, CABP1, NCAN, CA12, ARSG, NUDT11, CIC, RAB2A, LMO4, DHX36, SLC6A9, HMBOX1, GATC, PPP1R12A, RCAN2, ZMAT3, FGFR3, KREMEN2, PCYOX1L, RNF144B, VWC2, SH3BP5, HSPA1A, ZMYM6, TCF4, ROS1, MAP4K4, GAS7, RBFOX3, PAAF1, SCN3B, PSEN1, DNAJC3, NOX4, GNRH1, OPHN1, MAML2, ATF7IP2, NOVA1, PTAFR, ZCCHC24, ADAMTS2, MPV17, TNPO1, NPNT, DTNA, VWA5B2, GOLGB1, KIF5B, ADTRP, CHCHD6, ANO6, SCD
Column: Table_1.XLS-S1_2_AD_MS_AMPAD_Ref_Lists-Unnamed_5
Caption: or High vs. Normal were combined as the DEGs for that brain region (see **Supplementary Table 1**)  Click here for additional data file

Genes (58): UBE2N, ASMTL, ZNF622, DLG2, LIFR, SELPLG, TRIM67, ITPKB, DZIP1, PEG10, ERC2, IQGAP1, GAD2, SNCG, ZNF652, ADAMTS2, OTOGL, SYT12, WBP1L, TRIM45, SLC4A11, GOLGB1, SERPINA5, ZMYM6, FLRT2, SOX8, CHCHD6, SUPT7L, GADD45B, CCNB1IP1, ATG12, RBM26, ARSG, ANKRD22, PPP1R12A, TSPAN5, SCOC, TSTD1, ANO6, PRELP, MAPT, CDC5L, FOXO4, ALDH1A1, CHID1, CMIP, FAM107A, RPH3A, SLC6A9, SOCS7, NTRK2, HSPA1B, CRH, EIF5B, SHANK2, NALF1, MEF2C, ZFP36L1
Column: Table_1.XLS-S1_2_AD_MS_AMPAD_Ref_Lists-Unnamed_6
Caption: or High vs. Normal were combined as the DEGs for that brain region (see **Supplementary Table 1**)  Click here for additional data file

Genes (57): FBXO2, ZFP36L1, GNAO1, PNO1, ITGA10, SHANK2, BBX, ZHX1, CHGB, TMEM107, KPNA2, CHID1, RGS1, EID2B, COL12A1, SUPT7L, BGN, ADTRP, TCFL5, SNX2, REEP1, CAMK4, CYP26B1, EMP3, ZNF334, MRPS24, KLHDC3, SOS1, MAPT, ANGPT1, FLT1, MECP2, TMBIM6, SLC38A2, ATRX, CIC, EVL, RBMS1, CFL2, RBBP4, NRIP2, TNRC6A, NDUFV1, CPNE3, ADAMTS2, CHCHD7, RNF115, HDAC11, SYTL3, NEBL, DENND6A, MMP2, LRRFIP2, ADAMTSL1, MAP2K4, GSN, BEX1
Column: Table_1.XLS-S1_2_AD_MS_AMPAD_Ref_Lists-Unnamed_7
Caption: or High vs. Normal were combined as the DEGs for that brain region (see **Supplementary Table 1**)  Click here for additional data file

Genes (56): CASK, HAMP, PCYOX1L, RANBP6, LGALS1, FOXO4, DYNLT1, SLC16A6, CNKSR2, ZFP36L1, PAFAH1B1, TBL1X, PLCE1, RNF187, SORCS1, SLC4A11, GALR1, HES4, PTAFR, TMEM107, STAG3, GARNL3, AGPAT3, LSS, MYCBPAP, LAPTM4A, ZNF706, KIF13A, ECHS1, PALLD, ADCYAP1, BCL11A, TCF20, EHD3, PRR13, TCERG1, ZNF148, TOB2, AGAP1, MEPE, MIB1, CDK19, RBP7, CDK2AP1, PRKDC, LMO4, ELK4, GATAD2B, TUBB2A, PAK1, FANCC, PRICKLE1, CELF4, NUDT11, QKI, TCEA3
Column: Table_1.XLS-S1_2_AD_MS_AMPAD_Ref_Lists-Unnamed_8
Caption: or High vs. Normal were combined as the DEGs for that brain region (see **Supplementary Table 1**)  Click here for additional data file

Genes (58): BBX, FMNL2, TMTC2, ADCYAP1, IFI27, ENDOV, DCLK1, RAPH1, HIPK2, ALDH5A1, NIT1, AP2A2, ANAPC16, PPDPF, SPON2, ENSA, TNFRSF10D, NPNT, ADTRP, ARRDC2, SSC5D, MKLN1, ARHGEF6, PRR13, CASP2, VWC2, IRF2BP2, MID2, MAPT, HRH3, SIRPB2, HSPA13, SCYL1, SLC30A3, HLA-DRB1, NBL1, GPHN, PPM1H, CLIP2, TTC39B, SLC4A4, SLC30A9, SLC7A7, POMZP3, SECISBP2, INO80D, VAMP2, RASA2, AASDHPPT, TAC1, CASC3, QKI, SRSF11, ANLN, FAHD2A, SAR1B, RUNX1T1, PRDX5
Column: Table_1.XLS-S1_2_AD_MS_AMPAD_Ref_Lists-Unnamed_9
Caption: or High vs. Normal were combined as the DEGs for that brain region (see **Supplementary Table 1**)  Click here for additional data file

Genes (58): NFIC, CLU, TNFRSF18, KRT17, HSPA6, PAX6, PRELP, ANKRD40, SYT6, NUCKS1, ZNF827, SLC15A3, CELF6, TNPO2, RIMS3, HMGN2, SPEN, SV2C, KANK2, KCNB1, ZP3, TMCC2, RTKN, ICE1, TET1, PCYT2, ANXA5, SNX29, PIK3C2A, L3MBTL1, BDNF, NRXN3, TOB1, MRPL30, STOX2, NOMO1, NDUFA11, GPCPD1, MANBAL, A2ML1, TGFB2, ELK4, CDKN2D, RANGAP1, MYL5, KDM4B, TRIM9, DUSP6, TRAPPC4, PDK3, HHIP, UBE2N, OTOGL, LMO4, IRF2BP2, ZBTB33, ARHGEF10L, PLOD2
Column: Table_1.XLS-S1_2_AD_MS_AMPAD_Ref_Lists-Unnamed_10
Caption: or High vs. Normal were combined as the DEGs for that brain region (see **Supplementary Table 1**)  Click here for additional data file

Genes (56): NOMO2, MSI2, WDR11, GRIN2A, FBXW7, RPH3A, ZNF207, PROX1, FKBP11, ITPKB, NAA35, NDUFA5, CLASP2, TRIM2, ZBTB33, SYTL2, MYLK3, COL24A1, SELE, NIT1, SALL1, ZNF69, GTF3C5, PCSK1, CRH, CSRP1, RAB15, TMEM184B, CPNE3, FURIN, TPD52, TGFBR3, PTMA, PRICKLE2, TMEM47, APLN, CMIP, PRTN3, TCF4, CEBPA, GMNC, DCUN1D1, PKP1, TBC1D24, TRAP1, NOVA1, RGS1, KCNF1, TOM1L2, NALF1, NR2E1, UGCG, SPON2, DTNA, MAPK8IP1, MSN
Column: Table_1.XLS-S1_2_AD_MS_AMPAD_Ref_Lists-Unnamed_11
Caption: or High vs. Normal were combined as the DEGs for that brain region (see **Supplementary Table 1**)  Click here for additional data file

Genes (58): SCN2B, EMP3, CCNB1IP1, SOCS7, LSAMP, RNF144B, CCDC69, FOS, IFIH1, TRAP1, TMEM123, SANBR, SLC25A37, VPS13A, DIRAS1, FPR1, KRT17, NOMO3, AKAP12, LPL, TNPO2, AIG1, CAMK4, STAT3, PDE10A, GOLM1, OLFM3, ZNF148, ENAH, SAMD4A, ZNF334, HIPK1, BDNF, WSB1, ZBBX, POU3F2, A2ML1, KLF9, CROT, LTBP3, PSD3, NKX2-2, COL27A1, ADAMTS2, ZNF462, MRPS6, MAL2, RAB2A, CYCS, LDLRAD3, PPM1A, PICALM, NRXN3, ARRDC3, PDE4DIP, KPNB1, SCG2, GEM
Column: Table_1.XLS-S1_2_AD_MS_AMPAD_Ref_Lists-Unnamed_12
Caption: or High vs. Normal were combined as the DEGs for that brain region (see **Supplementary Table 1**)  Click here for additional data file

Genes (56): GADD45B, ZMAT3, DRC5, SOX9, PCDHGA12, HIP1, IRF2BP2, MECP2, GSPT1, NPY2R, NRIP2, TOB1, PRELP, SOX2, ZFP36L2, DNAJB2, CPM, PITPNA, GALR1, GPR78, ADCY1, ANKRD37, BCL11A, PLA1A, CRYM, ZNF512, SMARCA1, MDK, ITGAL, SCOC, FUNDC1, MXI1, IDH3A, ZSCAN18, COL27A1, PDK3, NEGR1, AMY2B, IFIH1, YWHAB, ANXA2, CMIP, ZDBF2, RBBP4, INPP4A, SEMA6A, LIFR, SVOP, EPB41L3, PPEF1, GABRB3, UBE2Z, SEZ6L2, ENC1, TPR, NWD1
Column: Table_1.XLS-S1_2_AD_MS_AMPAD_Ref_Lists-Unnamed_13
Caption: or High vs. Normal were combined as the DEGs for that brain region (see **Supplementary Table 1**)  Click here for additional data file

Genes (58): LPIN1, TCERG1, G3BP2, ENAH, TPD52L1, PDE10A, PCSK1, SUPT7L, TAOK1, GOLGA8B, COL16A1, IL12RB2, CMIP, AIG1, FAM107B, TPH2, SPG7, ARAP1, PLEKHB1, ALDH5A1, CPNE4, FBXO45, CELF4, SLC6A12, EDA2R, JPH3, FAM169A, WIF1, DCLK1, HSPB2, POLDIP3, SECISBP2L, MDK, WDR7, PIK3CA, HLA-DQA1, KCNAB1, RBBP4, PLEKHA1, ECM2, PCYOX1L, IDH3B, HPRT1, CNKSR2, SPOCK3, DICER1, CTTN, MRGPRF, EID2B, CEBPD, TTYH2, HSPB3, SYNE1, PRPF18, FBXO2, FLT1, STAG3, ACSL6
Column: Table_1.XLS-S1_2_AD_MS_AMPAD_Ref_Lists-Unnamed_14
Caption: or High vs. Normal were combined as the DEGs for that brain region (see **Supplementary Table 1**)  Click here for additional data file

Genes (58): SRP68, TMEM107, ZMAT3, OTUB1, NOTCH2, KIF3A, SPTBN1, RANBP6, ZBTB47, ACAP2, PODXL, SLC4A11, ATP2B3, RIMS1, SMIM43, SLC25A26, ZFP28, GSPT1, ISYNA1, MED4, MID2, AREL1, PRKDC, ZDHHC23, RNF115, HBB, SLC6A12, IQGAP3, LAMB2, NRIP2, DCUN1D1, TRIM9, MBD4, VAMP2, ADORA3, NWD1, KLHL34, TAC1, APC, DLG1, CAMK2D, RNASE2, NEFH, PCDHGA10, KCNH3, PLEC, TNFSF14, CCPG1, SLC16A6, NCKIPSD, MXI1, TSC22D2, WNT10B, GARNL3, LYNX1, CDK5R1, SNX9, PFN2
Column: Table_1.XLS-S1_2_AD_MS_AMPAD_Ref_Lists-Unnamed_15
Caption: or High vs. Normal were combined as the DEGs for that brain region (see **Supplementary Table 1**)  Click here for additional data file

Genes (56): ALOX15B, WIF1, ANAPC16, SPAG9, KDM4C, PFKP, PPP1R9B, GPM6B, RTP5, ELOVL7, SYNE2, SNAP91, GRIN2A, PAFAH1B3, STOX2, FLI1, STOML1, GOLGA4, LAPTM4A, ZNF845, PDE4DIP, C2CD4C, FOXO4, LIFR, CNOT2, ARHGAP32, PCDH9, PKP4, EML6, TM7SF2, FARSA, TMCC3, KCTD12, FOXJ1, PDPK1, MARCKS, IMMT, ALDH5A1, ZNF148, SLC7A11, LMBRD2, VGF, FXYD7, GOLIM4, GRIPAP1, CORT, TAF1D, CLIP2, SH2D5, NOMO1, ZNF385C, WTAP, COL27A1, USP33, FOLR1, PCDHGA11
Column: Table_1.XLS-S1_2_AD_MS_AMPAD_Ref_Lists-Unnamed_16
Caption: or High vs. Normal were combined as the DEGs for that brain region (see **Supplementary Table 1**)  Click here for additional data file

Genes (57): RECQL, SLCO4A1, HR, PCDHGA12, CAPRIN2, FHIP1B, SLC38A6, ARHGAP42, ANLN, GAD1, HOMER3, PIK3R1, LRRC40, RTKN, CEBPZOS, EPB41L3, NUDT21, NDUFB1, LARP1, REEP3, CAP2, GIMAP4, FAM107A, MCL1, BANF1, GABARAPL1, EIF5B, TRAPPC4, NOMO2, IGFBP5, SST, PMS1, YPEL5, FBXW7, PPP2R2B, RABGAP1L, SMYD2, GABRA4, GPCPD1, CARHSP1, IFRD1, UGT8, ZNF169, PIEZO2, WBP1L, NOXA1, SAMD4A, MAL2, APC, SNRNP25, ANGPT2, NRIP2, PPEF1, MYLIP, SECISBP2, PABPC1, TMEM106B
Column: Table_1.XLS-S1_2_AD_MS_AMPAD_Ref_Lists-Unnamed_17
Caption: or High vs. Normal were combined as the DEGs for that brain region (see **Supplementary Table 1**)  Click here for additional data file

Genes (54): SNX1, CRBN, DDX25, ITGB1BP1, PCDHGA12, BMPR2, DPY19L2, SLIT1, DAB2IP, PSD2, HBA1, HLA-DRA, TRIP10, ATP6V1A, GABRR2, VEZF1, SLC5A3, KCNN3, SNCA, CLEC2L, CCT2, SYNCRIP, TNPO2, PRR13, ZNF845, DENND6A, THPO, RELL1, RNF115, TRIM23, BCKDK, BDNF, INPP4A, WDR17, PVALB, MSI2, IDH3B, PSD3, USP33, CTSZ, PRPF4, EIF4E, GRM5, PCDHGA3, ZNF24, NOMO3, ANKS1B, GTF3C5, TSPYL4, LARP1, CGNL1, QDPR, VGF, A2ML1
Column: Table_1.XLS-S1_2_AD_MS_AMPAD_Ref_Lists-Unnamed_18
Caption: or High vs. Normal were combined as the DEGs for that brain region (see **Supplementary Table 1**)  Click here for additional data file

Genes (54): KANK2, ABHD2, NWD1, CMIP, BBX, APBB3, NDUFA7, NFKBIA, MTDH, SCD, RBM38, TPK1, TNFRSF12A, ZNF207, TRAPPC9, IFITM3, DRC5, CXCL1, HIBCH, MFSD6, TSLIG3A, LRRC53, KCNT2, ACSL6, SMAP2, LYL1, NRIP3, ORAI2, SET, RBPMS2, ERGIC2, ARRDC3, UBQLN2, STXBP6, IFNGR1, PPP3CB, LSAMP, NFIC, PHYH, ZBTB38, KIF17, SNAP25, FOXJ1, VPS28, SIRPA, SST, ANKRD39, NUP54, PCDHGA5, LHX2, RIMS1, HBA2, CALB2, WASF2
Column: Table_1.XLS-S1_2_AD_MS_AMPAD_Ref_Lists-Unnamed_19
Caption: or High vs. Normal were combined as the DEGs for that brain region (see **Supplementary Table 1**)  Click here for additional data file

Genes (55): RPH3A, DSTN, DCN, MUSTN1, SLC32A1, ARHGEF10L, GAREM2, KRAS, QKI, HOXA7, HLA-A, TRIM22, BCAT1, ZBTB47, PRDX1, ANKRD37, FUNDC1, HPSE, PCDHGA6, PROX1, ANKRD39, TAF1D, TECPR1, DYNC2LI1, MAP1B, CAMK1G, PRKCI, ZNF706, STMN2, KREMEN2, HYCC1, YAP1, SLC35A1, KIF1A, RANBP2, PALMD, DDX41, SPIN1, SLC23A3, KLF9, GABBR1, SPAG9, LENG8, ABCA5, TSTD1, IQGAP3, CNKSR2, AGL, SLC7A5, TCF20, TINCR, SPON2, DMD, ABHD10, PCDHB7
Column: Table_1.XLS-S1_2_AD_MS_AMPAD_Ref_Lists-Unnamed_20
Caption: or High vs. Normal were combined as the DEGs for that brain region (see **Supplementary Table 1**)  Click here for additional data file

Genes (55): MAP2K1, SPAG9, MCM7, TRIM9, ETV1, TTC17, FLT1, GNAL, GPM6B, NPNT, PRKACB, SLC4A4, AKR7A2, DHRS11, PCK1, CMTM3, TUNAR, OPRK1, CPM, TCEA3, GPRC5B, DUSP4, CNPY2, IMMP2L, TSC22D2, SEC24C, VGF, SLC30A9, KIF5C, ZBBX, SLC15A3, ATP13A2, GSTA4, YAP1, AEBP1, PAIP1, ANP32A, SORBS2, FAT3, YWHAE, ZNF540, WIF1, CEBPD, PDK3, SLCO4A1, ADCYAP1, UBAP2, TNS3, PTTG1IP, CYP26B1, GOLGA4, RFX3, SEMA6A, TM7SF2, SESTD1
Column: Table_1.XLS-S1_2_AD_MS_AMPAD_Ref_Lists-Unnamed_21
Caption: or High vs. Normal were combined as the DEGs for that brain region (see **Supplementary Table 1**)  Click here for additional data file

Genes (56): CD84, NISCH, APOLD1, ZHX1, ANK3, LMO4, RRAGB, TPR, FAM169A, MID1IP1, BRD3, AEBP1, ZNG1A, PCDH18, PDE4DIP, EIF4E, CDH9, BMPER, PPIH, NXPH3, LRRC7, TMEM47, PODXL, CBX5, SH2D5, HIPK2, ERFE, NAT16, A4GALT, CAPRIN1, VTI1A, KCND2, GPR155, ZFP36L2, LETMD1, ARHGAP32, LPP, NOL4, ABCA5, TPD52, ARRDC2, LIAS, CHMP5, CAPG, KIFC2, GIT1, CCPG1, MEIS3, SHISA7, POLR3G, SLC16A6, AGPAT1, PDGFA, SLC5A3, CAPN2, TNFSF14
Column: Table_1.XLS-S1_2_AD_MS_AMPAD_Ref_Lists-Unnamed_22
Caption: or High vs. Normal were combined as the DEGs for that brain region (see **Supplementary Table 1**)  Click here for additional data file

Genes (55): RANBP2, LMBRD2, NES, QKI, HADHA, RAB3C, ALKBH6, RXFP1, RBBP6, CCDC85C, NWD1, CRTAP, RUFY2, PRMT8, CBX6, TAF1D, TANC1, TRIM2, GRSF1, TMTC1, PLEKHB1, ELOVL7, DYNC1LI2, ANKRD30B, PIK3CB, AHI1, BBX, GSK3B, HAPLN4, RASSF3, UBE2E3, AP4B1, PFKP, KBTBD6, LIAS, DHX35, VSIG4, DDX24, TMEM223, ATP2B1, PLOD2, PIK3CA, USP31, TTC3, SST, DUSP6, ZNF215, ZNF853, ATP2B3, TM2D1, HPCA, LARP1, TGFB2, ZNG1B, GPCPD1
Column: Table_1.XLS-S1_2_AD_MS_AMPAD_Ref_Lists-Unnamed_23
Caption: or High vs. Normal were combined as the DEGs for that brain region (see **Supplementary Table 1**)  Click here for additional data file

Genes (55): SPEF1, MCL1, COPS7A, FMNL2, SOX9, NUDT14, KIF5B, SAMD4A, TSPYL4, SLC16A14, MAP2K4, CPM, NOX4, SYT13, NUDT21, KCTD12, NSMAF, CERS6, SH3BP5, ADGRG6, HSPB8, GAS7, GABPB1, RHOA, PRPF4, PRTN3, ATXN1L, CENPB, PTP4A1, COL24A1, ERC2, ARHGDIA, SIGLEC7, SDHA, ELP2, CAMK1D, S100A10, HSPH1, N4BP2L2, ITFG1, SLC44A5, WSB2, MAN2A1, AVL9, ST3GAL3, ADAM33, RND3, NAP1L2, ZBTB16, TMEM184B, STON2, ADAMTS2, DDIT4, F5, PTTG1IP
Column: Table_1.XLS-S1_2_AD_MS_AMPAD_Ref_Lists-Unnamed_24
Caption: or High vs. Normal were combined as the DEGs for that brain region (see **Supplementary Table 1**)  Click here for additional data file

Genes (54): DDR2, NUDT21, CLPB, RAF1, TCF7L2, RGS2, SIGLEC5, CPNE3, S100A4, MAP3K2, MARCKS, GABRA4, CCDC136, CBX5, NPTX2, TSPYL4, MATCAP1, HSPB3, SLC38A2, ADCYAP1, DTNA, PDPK1, ABLIM2, UHMK1, FGD4, PRMT2, KLHL6, PCLO, ZFP36L1, CD86, ANKS1B, ALDH1A1, NAT16, SLCO1C1, HBD, LRRN2, HMBOX1, ERGIC2, PDHX, RELL1, FBXW7, KDM2A, KATNAL1, MAST3, NDUFA5, GPCPD1, MLIP, ZNG1E, HECW2, ZWILCH, SYT4, KIF5A, ENC1, BRD4
Column: Table_1.XLS-S1_2_AD_MS_AMPAD_Ref_Lists-Unnamed_25
Caption: or High vs. Normal were combined as the DEGs for that brain region (see **Supplementary Table 1**)  Click here for additional data file

Genes (53): PRMT8, MS4A7, MKLN1, MPHOSPH8, BNIP3L, IFITM3, ZNF804B, PNPLA8, APOL4, CDK18, STXBP6, SPDEF, PPM1A, FNDC3B, GRIA3, MSH2, PLEKHA7, MAP1B, IGF1R, TCF4, BEX4, UGCG, TPD52, BCL11B, BACE2, SPRED3, LYPLA1, TPK1, SYTL3, DIP2B, MRPL55, SLC43A3, ADTRP, ACSL6, MED4, ZNG1F, ACTA2, MRAS, CCDC69, PALLD, KCNQ3, LASP1NB, COX8A, SLC16A14, ADAM23, ANK2, ACTG1, COX5A, RFLNB, KLHDC10, ZMYND8, BMPR2, AKAP5
Column: Table_1.XLS-S1_2_AD_MS_AMPAD_Ref_Lists-Unnamed_26
Caption: or High vs. Normal were combined as the DEGs for that brain region (see **Supplementary Table 1**)  Click here for additional data file

Genes (54): ZNF592, ANK3, KCNAB3, ATF7IP2, RAPGEF6, MCFD2, LNPEP, RCAN2, CXXC5, ABLIM1, AK4, RAB37, BCL6B, ADCYAP1R1, HSPA8, ARPP21, DMD, CCDC136, TNPO1, VEZF1, IRF2BP2, SYNGR3, HSPA2, SHISA6, CDC50A, BRD4, NIT1, PRELP, FAT3, ZNF853, SLC7A5, SMAD6, RAB14, VGF, MAPK9, DDX3X, MT1H, BASP1, HES4, NRIP3, TREM2, EIF4E, MEIS3, MOG, NAP1L5, SHC3, SPON2, MSRB3, LAMP5, TMEM14B, PHIP, ATP6V1D, SCN3B, HSPB3
Column: Table_1.XLS-S1_2_AD_MS_AMPAD_Ref_Lists-Unnamed_27
Caption: or High vs. Normal were combined as the DEGs for that brain region (see **Supplementary Table 1**)  Click here for additional data file

Genes (52): SPIN1, HSD11B2, EDF1, PRMT8, USP14, EMP3, MTM1, IL36R, SECISBP2L, RPH3A, TCERG1, SHANK2, ZNF540, RIMS1, SPON2, TSPAN5, AKAP12, GHITM, PPEF1, ENC1, PPP1R1A, CATSPERG, FHAD1, RASSF8, ELP3, IMPDH1, TMCC2, SAMD9L, NAA35, CD22, RAPGEF4, NOL4, HOMER1, PCSK1, ZFAND2A, LASP1NB, EMILIN1, NDRG2, DHX35, GAD1, ADAM33, WDR75, DYRK2, BCL2A1, SH3BP5, GSN, SLC30A9, ANTXR2, TXLNB, PHF20, ACLY, CRH
Column: Table_1.XLS-S1_2_AD_MS_AMPAD_Ref_Lists-Unnamed_28
Caption: or High vs. Normal were combined as the DEGs for that brain region (see **Supplementary Table 1**)  Click here for additional data file

Genes (51): APOLD1, SST, FFAR4, ECM2, ETV1, KCTD12, VPS25, NOVA1, SAMD1, SACS, PSMC3, RASSF8, TMEM123, CRNKL1, POLR3G, STX1A, NRXN2, LMLN, LIPA, TAF1D, CDS1, CCKBR, CUL5, ARHGEF7, KCNJ10, PLEKHB2, SCG3, MYL5, DNAJC19, ADTRP, NBEA, CHMP5, GNAL, DYNC1H1, CLDN10, ATP6V1G2, ARL4C, FEZ2, ALKBH6, KIF5A, NME1, SH2D5, NEUROD6, CYP26B1, CEBPZOS, SPRED3, GALNT3, SGK1, MMRN1, SNAPC5, RHOQ
Column: Table_1.XLS-S1_2_AD_MS_AMPAD_Ref_Lists-Unnamed_29
Caption: or High vs. Normal were combined as the DEGs for that brain region (see **Supplementary Table 1**)  Click here for additional data file

Genes (54): COX7A2L, SERINC1, GAB1, KCNF1, WDR97, WSB2, MED1, GRIPAP1, KTN1, TRIM2, VAMP2, OTOGL, MYLK, DAD1, PCDH8, EXTL2, PPHLN1, ZRANB2, DDX39A, SNCA, CD163, BEX2, ITPKB, PPP2R5C, FAM169A, GIMAP7, MDM4, SDSL, ADCYAP1, PRKAR1A, NDRG2, VDAC1, GPR155, CABP1, TMTC1, THYN1, PLAGL1, ANAPC7, HMGN2, PTTG1IP, CYP20A1, ARK2C, BBX, NDUFA11, ADAM33, TMEM163, ISYNA1, PIK3R1, NUDT11, PTPRF, SLC25A40, KBTBD6, RPS27, COL24A1
Column: Table_1.XLS-S1_2_AD_MS_AMPAD_Ref_Lists-Unnamed_30
Caption: or High vs. Normal were combined as the DEGs for that brain region (see **Supplementary Table 1**)  Click here for additional data file

Genes (54): NCALD, BRD4, RUFY2, CMTM4, TNPO1, RND3, ERFE, SIGLEC9, GAS7, DDIT4, CDKN2B, NIPAL2, TDG, EDF1, DCAF16, LSM8, AMY1A, DPYSL3, CHST6, IVNS1ABP, COPS8, CSTF2, CBX6, ACTN1, ELP2, PHF2, LPL, OSBPL8, USP47, TAX1BP1, CEBPZ, RHOBTB3, NIT1, SPARC, ATP6V1G2, HMBOX1, LIAS, LSM4, TMEM106B, GEM, AK3, ADAM11, PPM1H, LONRF2, FEZ2, ADAMTSL1, KCNV1, AKR1C2, ITFG1, MAP4K4, CD59, ATP6AP1, SLC44A5, SNCG
Column: Table_1.XLS-S1_2_AD_MS_AMPAD_Ref_Lists-Unnamed_31
Caption: or High vs. Normal were combined as the DEGs for that brain region (see **Supplementary Table 1**)  Click here for additional data file

Genes (52): DNAAF11, NPTXR, HIPK1, SLC11A1, WNK1, SV2C, ZHX3, MAP4K4, PCDH18, CAMK1D, SLCO1C1, CREB3L1, NAP1L5, ADAM11, EMP3, RPS27, IFT57, CCDC184, USP31, RIMS1, TAOK1, COLEC12, PPEF1, WEE1, ZNF92, GALR1, EFNA5, POLR2F, PGAP2, HNRNPA2B1, CNOT7, BEX4, PPP2R5E, EVL, SLC30A3, LRIG1, TDG, ATP1B1, ANKRD46, FURIN, RAB27B, ERC2, PTMS, MPHOSPH8, TSPYL2, CCDC81, TAGLN, WNT10B, AMY1B, FXYD5, KDM5A, CAPZA2
Column: Table_1.XLS-S1_2_AD_MS_AMPAD_Ref_Lists-Unnamed_32
Caption: or High vs. Normal were combined as the DEGs for that brain region (see **Supplementary Table 1**)  Click here for additional data file

Paper: PMC8675870 (part 4 of 8)
